Paper: PMC5946699
Source: Rummagene, which extracts columns of genes from supplementary tables. Genes are given as human symbols even where the study used another organism, and not in the table's order.

Column: v1.xml-Table_2-Cytogenetic_abnormality
Genes (32): U2AF1 ETV6 EZH2 RUNX1 NPM1 JAK2 CUX1 IDH2 DNMT3A WT1 KIT ASXL1 STAG2 CBL PTPN11 IDH1 ZRSR2 SMC3 TET2 PHF6 RAD21 FLT3 NRAS CEBPA SETBP1 SF3B1 KRAS NF1 TP53 BCOR SMC1A SRSF2
